Paper: PMC10353945 (part 2 of 2)
Source: Rummagene, which extracts columns of genes from supplementary tables. Genes are given as human symbols even where the study used another organism, and not in the table's order.

Column: 41591_2023_2408_MOESM3_ESM.xlsx-1c-gene; 41591_2023_2408_MOESM3_ESM.xlsx-2a-gene; 41591_2023_2408_MOESM3_ESM.xlsx-3-gene
Caption: First, we listed a set of **1**  Supplementary Tables 1–9
Genes (148): ADNP, AHDC1, ANK2, ANKRD11, AP2S1, ARID1B, ASH1L, ASXL3, AUTS2, BAZ2B, BRAF, BRSK2, CACNA1A, CACNA1E, CACNA2D3, CAPRIN1, CASZ1, CELF4, CHAMP1, CHD2, CHD3, CHD7, CHD8, CIC, CNOT3, CORO1A, CSDE1, CSNK2A1, CTCF, CTNNB1, CUL3, DEAF1, DIP2A, DLG4, DMPK, DNMT3A, DSCAM, DYNC1H1, DYRK1A, EBF3, EHMT1, EP300, FOXP1, GABRB2, GABRB3, GFAP, GIGYF1, GIGYF2, GRIA2, GRIN2B, HDLBP, HECTD4, HIVEP2, HNRNPU, IRF2BPL, KANSL1, KATNAL2, KCNB1, KCNMA1, KDM3B, KDM5B, KDM6B, KMT2A, KMT2C, KMT2E, KMT5B, LDB1, LRRC4C, LZTR1, MAGEL2, MAP1A, MAP2K1, MAP2K2, MBD5, MED13, MEF2C, MEIS2, MYT1L, NAA15, NBEA, NCKAP1, NCOA1, NF1, NLGN2, NR3C2, NR4A2, NRXN1, NRXN2, NSD1, NUP155, PACS1, PAX5, PHF12, PHF21A, PHF3, PHIP, POGZ, PPP2R5D, PPP5C, PRR12, PSMD12, PTEN, PTK7, RAI1, RERE, RFX3, RIMS1, SATB1, SCN2A, SCN8A, SETD1A, SETD2, SETD5, SHANK2, SHANK3, SIN3A, SKI, SLC6A1, SMARCA2, SMARCA4, SMARCC2, SOS1, SOS2, SOX5, SPAST, STXBP1, SYNGAP1, TANC2, TAOK1, TBL1XR1, TBR1, TCF20, TCF7L2, TEK, TLK2, TM9SF4, TRIM23, TRIO, TRIP12, TSC1, TSC2, VEZF1, WAC, WDFY3, ZBTB20, ZMYND8, ZNF292, ZNF462

Column: 41591_2023_2408_MOESM3_ESM.xlsx-1d-gene_symbol
Caption: First, we listed a set of **1**  Supplementary Tables 1–9
Genes (1254): AAK1, ABHD17C, ABHD8, ACHE, ACIN1, ACTA2, ACTN2, ACTR3B, ACVR1B, ADAM10, ADAM23, ADAMTS10, ADCY1, ADCY5, ADCY9, ADGRB1, ADGRB2, AFF1, AFF4, AFTPH, AGAP1, AGAP3, AGFG1, AGO1, AGO3, AHCTF1, AHCYL1, AHCYL2, AHNAK, AHR, AKAP11, AKAP6, ALKBH5, ANK1, ANKFY1, ANKIB1, ANKRD12, ANKRD17, ANKRD28, ANKRD50, ANO8, ANP32A, AP1G1, AP2A2, AP2M1, AP3D1, APBB1, APC, AQR, ARF4, ARF5, ARFGEF1, ARHGAP23, ARHGAP25, ARHGAP26, ARHGAP29, ARHGAP31, ARHGAP32, ARHGAP35, ARHGAP42, ARHGAP44, ARHGAP5, ARHGEF1, ARHGEF11, ARHGEF12, ARHGEF17, ARHGEF7, ARID3A, ARID4A, ARID5A, ARID5B, ARIH1, ARMC8, ARRB1, ARRDC3, ASAP1, ASAP2, ASIC2, ASTN2, ASXL2, ATAD2, ATAD2B, ATAD5, ATG13, ATG2A, ATG4B, ATL1, ATN1, ATOH8, ATP13A3, ATP1A1, ATP1A3, ATP2A2, ATP2B1, ATP2B2, ATP2C1, ATP6V0A1, ATP9A, ATXN1, ATXN2L, ATXN7, ATXN7L1, BACH2, BAG6, BAP1, BAZ1A, BAZ1B, BAZ2A, BCL11B, BCL9L, BCR, BECN1, BEGAIN, BEND3, BEND4, BICC1, BICRAL, BMAL1, BNC1, BNC2, BOD1L1, BPTF, BRD1, BRD10, BRD2, BRD4, BRD7, BRINP1, BRPF3, BRSK1, BRWD1, BTAF1, C1orf226, C3, CACNA1D, CACNA1G, CACNA1I, CACNG2, CACYBP, CALM1, CAMK1D, CAMK2A, CAMK2G, CAMSAP1, CAMSAP2, CAMSAP3, CAMTA1, CAMTA2, CAPZA1, CAPZB, CARD11, CARM1, CASKIN1, CBFA2T2, CBLB, CBX1, CBX2, CBX4, CBX5, CBX8, CCAR1, CCNJ, CCT3, CCT5, CCT6A, CCT7, CD22, CDC42BPA, CDC42BPB, CDC5L, CDH6, CDH8, CDK13, CDK17, CDK19, CDYL, CECR2, CELSR1, CELSR3, CEP170, CEP170B, CEP350, CEPT1, CFH, CHAF1A, CHD1, CHD5, CHD6, CHD9, CHMP6, CHORDC1, CHRM1, CLASP1, CLOCK, CLSTN1, CLSTN3, CLUH, CMIP, CMTR1, CNOT10, CNTFR, CNTNAP5, COG3, COL11A1, COL11A2, COL12A1, COL1A2, COL2A1, COL3A1, COL4A1, COL5A2, COL6A1, COPB1, COPB2, COPS5, CORO1C, CPEB3, CREB1, CREB3L1, CRTC2, CS, CSMD1, CSMD3, CSNK1D, CSNK1G3, CSRNP2, CTNNA1, CTNND1, CTR9, CUL1, CUL2, CUL5, CUX1, CUX2, CYFIP1, CYFIP2, CYLD, CYP46A1, CYTH1, DAAM1, DAAM2, DAB1, DACH1, DAPK1, DBF4, DBN1, DCAF1, DCAF15, DCAF5, DCAF8, DCC, DCHS1, DCLK2, DDI2, DDX4, DDX42, DDX46, DEDD, DEF6, DENND1A, DENND2B, DENND4A, DENND4B, DEPDC5, DHX15, DHX36, DHX37, DICER1, DIDO1, DIP2B, DIP2C, DLC1, DLG1, DLG2, DLG5, DLGAP2, DLGAP3, DLGAP4, DLL1, DMTF1, DMTN, DMXL1, DNAJC14, DNAJC2, DNAJC6, DNAJC7, DNM1, DOCK1, DOCK2, DOCK4, DOCK9, DOP1A, DOT1L, DPP10, DPP8, DPP9, DROSHA, DSCAML1, DSP, DST, DUSP6, DYNC1LI1, DYRK1B, DYRK2, E2F7, ECE1, ECPAS, EEA1, EEF2, EFEMP1, EFNA5, EFTUD2, EGFR, EHBP1, EIF3A, EIF3B, EIF3D, EIF4E, EIF4G2, EIF4G3, ELAVL2, ELAVL4, ELF3, ELFN2, ELMO1, EMSY, EN1, ENG, EP400, EPB41L4B, EPC1, EPHA7, EPHB1, EPHB2, EPS15L1, EPS8, ERN1, ESCO1, ESPL1, ETV1, ETV3, EXOC3, EXOC5, EXOC8, EXT1, EZH2, FAF1, FAF2, FAM135A, FAM135B, FAM171A1, FAM193B, FASN, FAXC, FBL, FBN2, FBXL20, FBXL5, FBXO21, FBXO22, FBXO28, FBXO3, FBXO38, FBXO41, FBXO42, FBXW7, FCHO1, FCHO2, FGFR1, FGFR2, FIGN, FJX1, FKBP8, FLNC, FLT1, FMNL2, FN1, FNBP4, FNIP1, FNIP2, FNTA, FOSB, FOXJ2, FOXJ3, FRMD4B, FRMD5, FXR2, FYN, FZD5, FZR1, G3BP2, GAB2, GABBR1, GABRB1, GALNT13, GAPVD1, GATA2, GATA6, GCLM, GDA, GGA1, GID4, GLG1, GLI2, GLI3, GLYR1, GPRIN1, GRAMD4, GREB1L, GRID1, GRID2, GRIK3, GRIK5, GRIN2A, GRIN2D, GRM7, GSK3A, GTF2H1, GTF2IRD1, GTPBP1, HCFC2, HCN1, HCN4, HDAC2, HDAC4, HDAC5, HDAC7, HDAC9, HEATR1, HECW1, HERC4, HERPUD1, HIC2, HIP1, HIPK1, HIPK2, HIVEP1, HIVEP3, HK1, HMGCR, HMGCS1, HMGXB3, HNRNPD, HNRNPF, HNRNPLL, HNRNPUL2, HOMER3, HOXA3, HPN, HSF2, HSP90AB1, HSP90B1, HSPA12A, HSPA8, HSPD1, HSPH1, HTT, HUNK, HYOU1, IFNGR2, IGF1R, IGF2R, IKZF2, IKZF3, IL6ST, ILDR2, ILKAP, INCENP, INF2, INHBA, INO80D, INTS2, INTS3, INTS6, IP6K1, IP6K2, IPO9, IQGAP1, IREB2, IRF8, IRS2, ISY1, ITGA5, ITPK1, ITPR1, ITSN1, IWS1, JADE2, JAG2, JAK2, JAKMIP1, JAKMIP2, JARID2, JMY, JPH3, KANSL3, KAT2B, KAT6A, KAT6B, KAT7, KBTBD2, KCNA2, KCNN3, KCNQ5, KDM2A, KDM7A, KHDRBS1, KIAA1549, KIF13A, KIF1B, KIF1C, KIF26B, KIF3C, KIF5C, KIRREL1, KLF4, KLF7, KLHDC10, KLHL2, KMT2B, KMT2D, KPNA4, KSR2, L3MBTL3, LAMA5, LARP4, LARP4B, LASP1, LCORL, LDB2, LEMD3, LEPR, LHX2, LHX6, LIMCH1, LIMK1, LIN52, LIN9, LMNA, LMTK2, LMTK3, LNPEP, LOX, LRCH1, LRFN1, LRFN3, LRP1, LRP12, LRP1B, LRP2, LRP5, LRP6, LRRC1, LRRC25, LRRC4, LRRC7, LRRC8B, LRRC8D, LRRN1, LSAMP, LYN, LZTS3, MACF1, MAF1, MAFB, MAGI1, MAGI2, MALT1, MAML1, MAML2, MAML3, MAN1A2, MAP1B, MAP2K7, MAP3K1, MAP3K12, MAP3K4, MAP3K5, MAP4K4, MAP7D1, MAPK8IP1, MAPK8IP2, MAPKAP1, MAPRE1, MARCHF6, MARF1, MARK2, MAST1, MAST3, MBD1, MBD3, MBD6, MCM6, MDGA1, MDGA2, MDN1, MECOM, MED1, MED12L, MED15, MEF2A, MEF2D, MEMO1, MEN1, MET, MFN2, MGA, MGAT1, MGAT5, MICAL3, MIDEAS, MIER3, MINK1, MLLT10, MLLT6, MLXIP, MOB4, MORC2, MORC3, MPRIP, MRAS, MRC2, MRTFA, MSANTD2, MSH2, MSL1, MTA1, MTCL2, MTF2, MTMR3, MTMR4, MTOR, MTSS1, MTUS2, MUC5B, MYC, MYCBP2, MYH10, MYH14, MYH9, MYO16, MYO18A, MYO9A, MYO9B, MYT1, NAA25, NAA30, NAA35, NAMPT, NASP, NAV1, NAV2, NAV3, NBEAL2, NCAM1, NCKAP1L, NCOA3, NCOA6, NCOR1, NCOR2, NCSTN, NDEL1, NDFIP1, NEDD4L, NEGR1, NEO1, NFAT5, NFATC2, NFATC3, NFE2L1, NFIA, NFIB, NFIX, NFKB1, NFKB2, NFKBIZ, NIPA2, NISCH, NKD1, NKTR, NNT, NODAL, NOL4L, NOL6, NOS1, NOTCH1, NOTCH3, NPAS1, NPAS2, NPAS3, NPTN, NR2C2, NR2F1, NR3C1, NR4A3, NRF1, NRG1, NRG2, NRIP1, NRP1, NSD2, NTF3, NTN4, NTNG1, NTRK3, NUMA1, NUMBL, NUP153, NUP205, NUP85, OMG, ONECUT2, OSBP, OSBPL6, OSBPL9, OTUD4, OTX2, P4HA1, PA2G4, PABPC1, PACSIN1, PAK5, PAN3, PANK4, PAPOLA, PARD3, PARP6, PATL1, PATZ1, PAXBP1, PAXIP1, PBRM1, PBX1, PCDH1, PCDHAC2, PCGF3, PCGF5, PCNX1, PCNX3, PCSK2, PDE4A, PDGFC, PDGFRB, PDLIM4, PDS5A, PDS5B, PDZD2, PDZD8, PDZRN3, PER2, PHACTR3, PHF1, PHF19, PHF20, PHF21B, PI4KB, PIAS2, PIAS3, PIAS4, PICALM, PIK3C2B, PIK3CB, PIK3R1, PIM3, PITPNA, PITPNM2, PKD1, PKNOX1, PLAGL2, PLCG2, PLCH1, PLCL2, PLEKHA5, PLXNA1, PLXNB2, PLXNC1, PLXND1, PNISR, PNRC1, PODXL2, POLR1A, POLR2A, POLR2B, POU2F1, POU2F2, PPARD, PPARGC1A, PPAT, PPFIA3, PPIG, PPM1E, PPME1, PPP1R12A, PPP1R13B, PPP2R1A, PPP4R1, PPP6R3, PPTC7, PRCC, PRDM1, PRDM16, PRDM2, PREX1, PRKACA, PRKAG2, PRKCG, PRKG1, PRMT1, PRMT5, PRMT8, PRPF3, PRPF40B, PRPF8, PRR14L, PRRC2A, PRRC2C, PSD, PSMA2, PSMA3, PSMD11, PSMD13, PSMD6, PSME4, PTBP1, PTCH1, PTK2, PTK2B, PTPN12, PTPN6, PTPRA, PTPRB, PTPRD, PTPRK, PTPRM, PTPRS, PTPRU, PUF60, PUM1, PUM2, QRICH1, QSER1, R3HDM1, RAB11FIP2, RAB11FIP3, RAB11FIP4, RAB2A, RAB30, RAB6B, RAB8A, RABGAP1, RAE1, RAI14, RALGAPB, RALGPS1, RANBP2, RANBP3, RAP1GAP2, RAPGEF2, RAPGEF4, RAPGEF5, RAPH1, RASA1, RASAL2, RASGEF1B, RASGRP1, RAVER1, RBBP6, RBL2, RBM14, RBM20, RBM22, RBM26, RBM39, RBM6, RBPJ, RBPMS, RC3H1, RC3H2, RCC2, RCOR3, RDX, REEP1, REL, RELCH, REPS1, REST, REV1, REV3L, RFC1, RFX1, RFX2, RFX4, RGS19, RIC8B, RICTOR, RIF1, RLF, RNF111, RNF144A, RNF145, RNF19B, RNF2, RNF214, RNF220, RNF38, RNF40, ROCK1, ROCK2, RORC, RPL18A, RPL27A, RPL3, RPS6KA4, RPS6KA5, RPS7, RRAGC, RRAS2, RREB1, RRM1, RTF1, RTN1, RTN4R, RUSC1, RYR2, RYR3, SALL1, SAMD4A, SAP130, SART1, SART3, SATB2, SBF1, SCAF1, SCAF11, SCN3A, SCN5A, SCRIB, SCRT2, SCUBE1, SEC24B, SEMA3F, SEMA4D, SEMA6A, SEMA6D, SENP1, SEPHS1, SETDB1, SETX, SF1, SF3B3, SFMBT1, SGIP1, SH2B1, SH3GLB1, SHANK1, SHE, SIK2, SIPA1L1, SIPA1L2, SIPA1L3, SIX2, SLC12A2, SLC25A28, SLC30A1, SLC30A10, SLC38A1, SLC38A2, SLC41A2, SLC4A1, SLC4A7, SLC4A8, SLC5A3, SLC8A1, SLIT1, SLIT2, SLIT3, SLMAP, SLTM, SMAD1, SMAD5, SMAP1, SMARCAD1, SMARCC1, SMARCD1, SMC2, SMC3, SMG1, SMG6, SMG7, SNAP23, SND1, SNED1, SNRPA1, SNW1, SNX2, SORCS1, SOX13, SP1, SPAG9, SPATS2, SPECC1L, SPEN, SPHKAP, SPI1, SPIN1, SPOP, SPRED1, SPRY2, SPTAN1, SPTBN1, SPTY2D1, SQLE, SRC, SRCIN1, SRGAP1, SRGAP3, SRP54, SRPK2, SRRM2, SS18L1, SSH2, SSRP1, ST18, STAT1, STAT6, STAU2, STIM2, STK38L, STK39, STRBP, STRN4, STXBP5L, SUCO, SUFU, SUGP2, SUPT16H, SUPT5H, SUV39H2, SVEP1, SVOP, SWT1, SYK, SYMPK, SYNCRIP, TAF1L, TAF5, TAF5L, TAOK2, TAOK3, TARDBP, TBC1D10B, TBCEL, TCERG1, TCP1, TENM2, TENM3, TENM4, TERF1, TERF2, TET3, TEX10, TFAP4, TGFB2, THBS2, THOC1, THRB, THSD7A, TJP1, TLE3, TLE4, TLK1, TLN1, TLN2, TM9SF3, TMEM108, TMEM131, TMEM132B, TMEM201, TMEM39A, TNFAIP3, TNRC18, TNRC6A, TNRC6B, TNRC6C, TNS3, TOB1, TOP2A, TOP2B, TOPAZ1, TOPBP1, TOPORS, TOX3, TOX4, TP53BP1, TP63, TPP2, TPX2, TRAF2, TRAF4, TRAPPC8, TRIM11, TRIM2, TRIM24, TRIM27, TRIM33, TRIM46, TRIM9, TRRAP, TSHZ1, TSKS, TSPAN14, TTBK2, TTC17, TTYH1, TTYH3, TULP4, TUT7, TWF2, TXLNA, U2AF2, U2SURP, UBAP1, UBAP2L, UBE3C, UBE4B, UBN1, UBN2, UBR2, UBR5, UBTF, UBXN7, UHRF2, ULK1, UNC13A, UNC5D, UNC79, UNC80, UNK, UPF2, USP15, USP19, USP24, USP25, USP3, USP32, USP33, USP34, USP42, USP49, USP5, USP7, USP8, UTY, VCAN, VCP, VDAC3, VPS26B, VPS4A, VPS54, VRTN, WAPL, WASF2, WDFY4, WDR18, WDR33, WDR43, WDR7, WDTC1, WEE1, WNK1, WNK2, WNT3A, WNT5A, WWP1, XKR4, XKR6, XPO4, XPO7, XPR1, XRCC6, XRN1, YEATS2, YLPM1, YPEL2, YTHDC1, YTHDC2, YTHDF2, YWHAB, ZBTB1, ZBTB10, ZBTB17, ZBTB21, ZBTB38, ZBTB4, ZBTB47, ZC3H11A, ZC3H12C, ZC3H13, ZC3H7A, ZC3H7B, ZDHHC5, ZEB1, ZEB2, ZER1, ZFC3H1, ZFHX2, ZFHX3, ZFHX4, ZFP36L2, ZFPM2, ZFR, ZFYVE9, ZIC2, ZMIZ2, ZMYM2, ZMYM4, ZMYND11, ZMYND19, ZNF146, ZNF217, ZNF236, ZNF24, ZNF281, ZNF318, ZNF326, ZNF362, ZNF367, ZNF384, ZNF423, ZNF445, ZNF483, ZNF496, ZNF503, ZNF512, ZNF512B, ZNF516, ZNF532, ZNF536, ZNF609, ZNF618, ZNF629, ZNF644, ZNF710, ZNF770, ZNF777, ZNF827, ZNF865, ZNFX1, ZNRF1, ZNRF3, ZSWIM6, ZSWIM8, ZYG11B, ZZEF1

Column: 41591_2023_2408_MOESM3_ESM.xlsx-1e-gene
Caption: First, we listed a set of **1**  Supplementary Tables 1–9
Genes (180): ACTB, ADNP, AHDC1, ANK2, ANKRD11, AP2S1, ARID1B, ASH1L, ASXL3, AUTS2, BAZ2B, BCL11A, BRAF, BRSK2, CACNA1A, CACNA1C, CACNA1E, CACNA2D3, CAPRIN1, CASZ1, CELF4, CHAMP1, CHD2, CHD3, CHD7, CHD8, CIC, CNOT3, CORO1A, CREBBP, CSDE1, CSNK2A1, CTCF, CTNNB1, CUL3, DEAF1, DIP2A, DLG4, DMPK, DNMT3A, DPYSL2, DSCAM, DYNC1H1, DYRK1A, EBF3, EHMT1, EIF3G, ELAVL3, EP300, FOXG1, FOXP1, FOXP2, GABRB2, GABRB3, GFAP, GIGYF1, GIGYF2, GNAI1, GRIA2, GRIN2B, HDLBP, HECTD4, HIVEP2, HNRNPU, IRF2BPL, KANSL1, KATNAL2, KCNB1, KCNMA1, KCNQ3, KDM3B, KDM5B, KDM6B, KIAA0232, KMT2A, KMT2C, KMT2E, KMT5B, KRAS, LDB1, LRRC4C, LZTR1, MAGEL2, MAP1A, MAP2K1, MAP2K2, MBD5, MED13, MED13L, MEF2C, MEIS2, MKX, MYT1L, NAA15, NACC1, NBEA, NCKAP1, NCOA1, NF1, NIPBL, NLGN2, NR3C2, NR4A2, NRAS, NRXN1, NRXN2, NSD1, NUP155, PACS1, PAX5, PHF12, PHF2, PHF21A, PHF3, PHIP, POGZ, PPP1CB, PPP2R5D, PPP5C, PRR12, PTEN, PTK7, PTPN11, RAF1, RAI1, RERE, RFX3, RIMS1, RIT1, RORB, SATB1, SCN1A, SCN2A, SCN8A, SETBP1, SETD1A, SETD2, SETD5, SHANK2, SHANK3, SHOC2, SIN3A, SKI, SLC6A1, SMARCA2, SMARCA4, SMARCC2, SON, SOS1, SOS2, SOX5, SPAST, SRCAP, SRPRA, STXBP1, SYNGAP1, TANC2, TAOK1, TBL1XR1, TBR1, TCF20, TCF4, TCF7L2, TEK, TLK2, TM9SF4, TRAF7, TRIM23, TRIO, TRIP12, TSC1, TSC2, TSHZ3, VEZF1, WAC, WDFY3, ZBTB20, ZMYND8, ZNF292, ZNF462

Column: 41591_2023_2408_MOESM3_ESM.xlsx-1f-gene
Caption: First, we listed a set of **1**  Supplementary Tables 1–9
Genes (109): ADNP, ANK2, ANKRD11, ARID1B, ASH1L, ASXL3, AUTS2, BAZ2B, BRAF, BRSK2, CACNA1E, CACNA2D3, CAPRIN1, CELF4, CHAMP1, CHD2, CHD3, CHD7, CHD8, CNOT3, CSDE1, CSNK2A1, CUL3, DEAF1, DIP2A, DLG4, DNMT3A, DSCAM, DYNC1H1, DYRK1A, EBF3, EHMT1, FOXP1, GABRB2, GFAP, GIGYF1, GIGYF2, GRIA2, GRIN2B, HDLBP, HECTD4, HIVEP2, HNRNPU, IRF2BPL, KATNAL2, KCNB1, KCNMA1, KDM3B, KDM5B, KDM6B, KMT2A, KMT2C, KMT2E, KMT5B, LRRC4C, LZTR1, MAP1A, MAP2K1, MAP2K2, MBD5, MED13, MEF2C, MEIS2, MKX, MYT1L, NBEA, NCKAP1, NF1, NR3C2, NRXN1, NRXN2, NUP155, PACS1, PHF21A, PHF3, PHIP, POGZ, PPP2R5D, PSMD12, PTCHD1, PTEN, PTK7, RAI1, RIMS1, SCN2A, SCN8A, SETD1A, SETD2, SETD5, SHANK2, SHANK3, SKI, SMARCA2, SMARCC2, SOS1, SOS2, SPAST, STXBP1, SYNGAP1, TANC2, TAOK1, TBR1, TCF7L2, TLK2, TSC1, TSC2, WDFY3, ZNF292, ZNF462

Column: 41591_2023_2408_MOESM3_ESM.xlsx-1g-gene
Caption: First, we listed a set of **1**  Supplementary Tables 1–9
Genes (68): ADNP, AHDC1, ANK2, ARHGEF9, ARID1B, ASH1L, ASXL3, AUTS2, BAZ2B, BRSK2, CAPRIN1, CHD2, CHD8, CNOT3, CORO1A, CSDE1, CTCF, CTNNB1, DDX3X, DIP2A, DLG4, DYNC1H1, DYRK1A, EP300, FMR1, GABRB3, GIGYF1, GRIN2B, HDLBP, KANSL1, KATNAL2, KCNMA1, KDM3B, KDM5B, KMT2A, KMT5B, LRRC4C, LZTR1, MECP2, MYT1L, NBEA, NF1, NR3C2, NR4A2, PHF21A, PHF3, PHIP, POGZ, PPP2R5D, PTEN, RERE, RFX3, SCN2A, SETD2, SHANK2, SHANK3, SLC6A1, SOX5, SYNGAP1, TANC2, TBR1, TRIO, TRIP12, TSC1, TSC2, WAC, ZNF292, ZNF462

Column: 41591_2023_Article_2408.pdf-0-Unnamed_5
Genes (13): CNOT3, CUL3, EBF3, EP300, KMT2C, LRRC4C, PHIP, PPP2R5D, PTEN, RAI1, SMARCA2, TBR1, TLK2

Column: 41591_2023_Article_2408.pdf-0-Unnamed_6
Genes (10): ARID1B, DYRK1A, HECTD4, KMT5B, MED13, MEF2C, NBEA, PHF3, POGZ, SETD5

Column: 41591_2023_Article_2408.pdf-0-Unnamed_8
Genes (6): ASXL3, DIP2A, KATNAL2, MAP1A, SHANK2, SHANK3
